Paper: PMC12237318
Source: Rummagene, which extracts columns of genes from supplementary tables. Genes are given as human symbols even where the study used another organism, and not in the table's order.

Column: medi-104-e42882.nxml-Table_3-Gene
Genes (12): PTGS2, DPP4, PGR, RXRA, ADRB2, NCOA1, NCOA2, PTGS1, ESR1, AR, SCN5A, ADRA1A
